Paper: PMC12183017
Source: Rummagene, which extracts columns of genes from supplementary tables. Genes are given as human symbols even where the study used another organism, and not in the table's order.

Column: ANDR-13-1025.nxml-TABLE_1-Gene_reported
Genes (20): AMH, AMHR2, AR, CYP17A1, DHH, DHX37, GATA4, HHAT, HSD17B3, LHCGR, LHX9, MAP3K1, MYRF, NR5A1, PBX1, PPP1R12A, PPP2R3C, SRY, STARD8, WT1
